Paper: PMC12141571
Gene lists read by software from the paper's tables and supplementary files (Rummagene). Names were converted to human gene symbols, whatever the organism studied; row order is not kept.

Column: main.nxml-Table_1-Kinase
Genes (24): AURKB, AURKC, BRSK1, CAMK2B, CAMK4, CDC7, HIPK2, IRAK1, LRRK1, LRRK2, MARK1, MARK2, MARK3, MELK, MINK1, MYO3A, NEK3, NEK6, PLK1, RIPK3, RIPK4, SIK1, SLK, TESK1

Column: main.nxml-Table_2-Kinase
Genes (5): CAMK2B, LRRK2, MAP3K5, STK16, TTBK1

Column: mmc1.pdf-1-Unnamed_0
Genes (28): AKT1, AKT2, AKT3, CDC42BPA, CDC42BPB, CDC42BPG, CIT, DMPK, GRK1, GRK2, GRK3, GRK4, GRK5, GRK6, GRK7, LATS1, LATS2, MAST1, MAST2, MAST3, MAST4, MASTL, PDPK1, PKN1, PKN2, PKN3, PRKACA, PRKACB

Column: mmc1.pdf-3-Unnamed_1
Genes (38): AURKA, AURKB, AURKC, BRSK1, BRSK2, CAMK1, CAMK1D, PRKCA, PRKCB, PRKCD, PRKCE, PRKCG, PRKCH, PRKCI, PRKCQ, PRKCZ, PRKG1, PRKG2, PRKX, ROCK1, ROCK2, RPS6KA1, RPS6KA2, RPS6KA3, RPS6KA4, RPS6KA5, RPS6KA6, RPS6KB1, RPS6KB2, RSKR, SGK1, SGK2, SGK3, STK32A, STK32B, STK32C, STK38, STK38L

Column: mmc1.pdf-84-Unnamed_1
Genes (37): CAMK2A, CAMK2B, CAMK2D, CAMK2G, CAMK4, CAMKK1, CAMKK2, CAMKV, CASK, CHEK1, CHEK2, DAPK1, DAPK2, DAPK3, DCLK1, DCLK2, DCLK3, HUNK, KALRN, MAPKAPK2, MAPKAPK3, MAPKAPK5, MARK1, MARK2, MARK3, MARK4, MELK, MKNK1, MKNK2, MYLK, MYLK2, MYLK3, MYLK4, NIM1K, NUAK1, NUAK2, PASK

Column: mmc1.pdf-164-Unnamed_1
Genes (36): PHKG2, PIM1, PIM2, PIM3, PLK1, PLK2, PLK3, PLK4, PLK5, PNCK, PRKAA1, PRKAA2, PRKD1, PRKD2, PRKD3, PSKH1, PSKH2, RPS6KA1, RPS6KA2, RPS6KA3, RPS6KA4, RPS6KA5, RPS6KA6, SIK1, SIK2, SIK3, SNRK, STK11, STK17A, STK17B, STK33, STK40, TRIB1, TRIB2, TRIB3, TRIO

Column: mmc1.pdf-244-Unnamed_1
Genes (38): CDK1, CDK10, CDK11A, CDK11B, CDK12, CDK13, CDK14, CDK15, CDK16, CDK17, CDK18, CDK19, CDK2, CDK20, CDK3, CDK4, CDK5, CDK6, CDK7, CDK8, CDK9, CDKL1, CSNK1A1, CSNK1D, CSNK1E, CSNK1G1, CSNK1G2, CSNK1G3, TSSK2, TSSK3, TSSK4, TSSK6, TTBK1, TTBK2, TTN, VRK1, VRK2, VRK3

Column: mmc1.pdf-325-Unnamed_1
Genes (39): CDKL3, CDKL4, CDKL5, CILK1, CLK1, CLK2, CLK3, CLK4, CSNK2A1, CSNK2A2, CSNK2A3, DYRK1A, DYRK1B, DYRK2, DYRK3, DYRK4, GSK3A, GSK3B, HIPK1, HIPK2, HIPK3, HIPK4, MAK, MAPK1, MAPK10, MAPK11, MAPK12, MAPK13, MAPK14, MAPK15, MAPK3, MAPK4, MAPK6, MAPK7, MAPK8, MAPK9, MOK, NLK, PRP4K

Column: mmc1.pdf-406-Unnamed_1
Genes (36): AAK1, BMP2K, BUB1, BUB1B, CDC7, CHUK, DSTYK, EIF2AK1, EIF2AK2, EIF2AK3, ERN1, ERN2, GAK, HASPIN, IKBKB, IKBKE, MLKL, MOS, NEK1, NEK10, NEK11, NEK2, NEK3, NEK4, NEK5, NEK6, NEK7, NEK8, NEK9, NRBP1, PAN3, PBK, PDIK1L, PEAK1, SRPK2, SRPK3

Column: mmc1.pdf-484-Unnamed_1
Genes (38): PIK3R4, PINK1, PKDCC, PKMYT1, POMK, PRAG1, PXK, RNASEL, RPS6KC1, RPS6KL1, SBK1, SBK2, SBK3, SCYL1, SCYL2, SCYL3, STK16, STK31, STK35, STK36, STKLD1, TBCK, TBK1, TEX14, TLK1, TLK2, TP53RK, UHMK1, ULK1, ULK2, ULK3, ULK4, WEE1, WEE2, WNK1, WNK2, WNK3, WNK4

Column: mmc1.pdf-565-Unnamed_1
Genes (35): MAP2K1, MAP2K2, MAP2K3, MAP2K4, MAP2K5, MAP2K6, MAP2K7, MAP3K1, MAP3K14, MAP3K15, MAP3K19, MAP3K2, MAP3K3, MAP3K4, MAP3K5, MAP3K6, MAP3K8, MAP4K1, MAP4K2, MAP4K3, MAP4K4, MAP4K5, MINK1, MYO3A, MYO3B, NRK, OXSR1, PAK1, PAK2, PAK3, PAK4, PAK5, PAK6, SLK, STK10

Column: mmc1.pdf-646-Unnamed_1
Genes (39): ACVR1, ACVR1B, ACVR1C, ACVR2A, ACVR2B, ACVRL1, AMHR2, ANKK1, ARAF, BMPR1A, BMPR1B, BMPR2, BRAF, ILK, IRAK1, IRAK2, IRAK3, IRAK4, KSR1, KSR2, LIMK1, LIMK2, LRRK1, LRRK2, MAP3K10, MAP3K11, MAP3K12, MAP3K13, STK25, STK26, STK3, STK39, STK4, STRADA, STRADB, TAOK1, TAOK2, TAOK3, TNIK

Column: mmc1.pdf-727-Unnamed_1
Genes (13): MAP3K21, MAP3K7, MAP3K9, RAF1, RIPK1, RIPK2, RIPK3, RIPK4, TESK1, TESK2, TGFBR1, TGFBR2, TNNI3K

Column: mmc1.pdf-756-Unnamed_1
Genes (22): ABL1, ABL2, ALK, AXL, BLK, BMX, BTK, CSF1R, CSK, DDR1, DDR2, EGFR, EPHA1, EPHA10, EPHA2, EPHA3, EPHA4, EPHA5, EPHA6, EPHA7, EPHA8, LMTK1

Column: mmc1.pdf-779-Unnamed_0
Genes (32): EPHB2, EPHB3, EPHB4, EPHB6, ERBB2, ERBB3, ERBB4, FER, FES, FGFR1, FGFR2, FGFR3, FGFR4, FGR, FLT1, FLT3, FLT4, FRK, FYN, HCK, IGF1R, INSR, INSRR, KDR, KIT, LCK, LMTK2, LMTK3, LTK, LYN, MATK, MERTK

Column: mmc1.pdf-780-Unnamed_0
Genes (29): MST1R, MUSK, NTRK1, NTRK2, NTRK3, PDGFRA, PDGFRB, PTK2, PTK2B, PTK6, PTK7, RET, ROR1, ROR2, ROS1, RYK, SRC, SRMS, STYK1, SYK, TEC, TEK, TIE1, TNK1, TNK2, TXK, TYRO3, YES1, ZAP70
